Paper: PMC11325714
Source: Rummagene, which extracts columns of genes from supplementary tables. Genes are given as human symbols even where the study used another organism, and not in the table's order.

Column: 11658_2024_628_MOESM4_ESM.xlsx-CircRNA_with_FPKM_0_5-Gene_symbol
Genes (842): SENP6, ATXN10, RREB1, RBM6, WDR20, FTO, KRIT1, ELK4, ANKRD17, USP48, ANKRD12, PHLDB2, SAFB2, CRPPA, TOP1, MRRF, AATF, SLC43A1, YAF2, SEMA3C, CAPRIN1, HIBADH, ARID1A, NUP98, SDK1, HOMER1, RALBP1, EYA1, ARL8B, BUD23, EP300, PPP6R2, GREB1L, UBE2G1, FOCAD, CDK14, TRIM33, MANBA, TLK1, DNAJC16, CRCP, PTGR1, RBM27, ZBTB20, MCCC2, SUCO, DYRK1A, OGA, NDUFS1, FCSK, DNA2, ITPKC, ZNF483, XPNPEP3, HOOK3, BRWD3, ATAD2B, FAT3, ASAP1, TUBGCP3, LMTK2, NEK4, AXL, NRDC, SETD2, BCLAF3, ADARB1, FOXO3, UBXN7, ASH2L, GAPVD1, TPST1, GABPB1, DENND1B, CDK13, BRWD1, RTN4, TLCD4-RWDD3, MAPK1, CHPT1, FCHSD2, MIA2, HADHB, TOM1L1, ELP3, ILKAP, TMTC2, TAOK3, UGGT2, TUSC3, RUSC2, SCAF8, PLEKHM3, CCDC91, KMT2E, COG3, FGD4, RERE, ZMYM4, PRDM5, LIFR, TM7SF3, XRN2, MTHFD2L, RIPK1, ASH1L, CHD2, ZNF638, KCTD3, ZNF800, ZNF577, NECTIN3, SLC8A1, PAK1IP1, CEP192, ZNF652, AFDN, CRKL, EHBP1, CANX, MAML2, GSE1, ALMS1, FARS2, PNN, MBOAT2, SLC25A24, SLTM, MEMO1, HECTD1, ATP5F1C, PTPRM, TRIT1, PGAP3, SRSF4, DDX6, PRMT5, ATP6V0A1, SPECC1, GLG1, SBDS, UPF2, MFSD8, CDC14A, AMY2B, CCDC125, ASPH, TRAPPC8, BACH1, RSL1D1, TNFRSF21, AGGF1, FBXO7, APLF, CHD1L, FGGY, PLEKHM2, PALS1, GOLPH3, LEPROTL1, SHKBP1, TUT4, FAM114A2, CDYL2, STK40, FANCL, BACE2, PPP4R1, QSER1, DBP, APPL1, BPTF, HERPUD2, TIMMDC1, RAB18, RNF13, USP9Y, BTBD7, SPATA7, SLC37A3, RNF169, IQGAP1, BBX, SLC15A4, ZFX, YPEL2, SCYL2, SLAIN1, ZSWIM6, CDK8, VPS35L, ZC3H7B, SDHAF2, CEP70, FAM13B, VN1R1, EML5, REV1, DNAJC3, CEP350, MKLN1, ADGRA3, SUZ12, KLHL24, STX6, SPAG16, TEX9, PRUNE1, BRD10, PDCD4, CBFA2T2, HAGH, FGD6, ARHGAP26, SHANK2, DCAF6, MARK4, ATXN2, CHD9, PDCD11, LRBA, HYCC1, ZNF827, PHF7, FNDC3B, MYOF, ARHGAP12, ZZZ3, PIP5K1C, LMBR1, ANKRD13C, SEC31A, MGA, BMP1, USP7, HP1BP3, TMOD3, MINDY3, HIPK3, FOXP1, ATM, ATXN7, NPAT, CAMKK2, SLAIN2, RARS1, RHBDD1, ARFGEF2, ESYT2, UGP2, CUX1, XRN1, DENND4C, RPA1, ATP2C1, EXOC6B, PAK2, NFAT5, NEDD4L, TBCEL, SCFD1, ZNF292, GULP1, VIRMA, ITFG2, VAPB, DGKE, AKAP7, COX5A, HNRNPM, TLCD4, VRK1, UBQLN1, PAIP2, GRK3, CCDC134, UBAP2, BMPR2, R3HDM1, GIN1, MRPS35, ANKH, MAML3, MED13L, BNC2, MCCC1, MAN1A2, ARHGAP32, RAB3D, UCHL3, NSD1, TUT7, RBPMS, FAM120A, SKIL, INTS6L, WWC3, TMEM268, REPS2, ERC1, PTP4A2, MITD1, USP25, ZBTB46, TANC1, RANBP9, SANBR, DNAI4, PTPN12, KDM4B, EVI5, CSNK1G3, KIF3B, SPG11, OTUD4, YTHDF2, PHF8, STAM, CUL3, INTU, FGFR2, CHD7, ERI3, NEK9, UBAC2, TNPO3, CLNS1A, PPWD1, CCDC66, AFF3, ATP2B4, SFMBT2, SNX11, LRCH1, FKBP8, HPS5, KIAA0319L, GRHPR, SLX4IP, RYK, DENND1A, SDCCAG8, MED13, RAB11FIP1, MAP3K1, APOOL, UIMC1, CARNMT1, XPO1, PHKB, GRHL2, MAPK8, GOLM2, MID2, PTK2, PLPP1, DHX34, FAM135A, BARD1, IBTK, UHRF2, KANK1, ACVR2A, PUM1, PARD3, RBM33, ARHGEF12, MAP3K4, CD2AP, KDM4C, CLASP1, MIPOL1, TNPO1, SLC60A2, ACACA, TDRD3, SOS2, STXBP4, RELL1, GPATCH2L, CAMLG, VPS13A, UNC13B, VWA8, PCMTD1, SEC11A, GON4L, SPICE1, BDP1, DDX17, SHOC2, UBE2K, USO1, PDE8A, NCOA2, EEFSEC, SNTB2, FBXL13, SOX13, PIK3R3, PDE3B, IGF2R, TXNDC16, ATP11B, GUCY1A1, SETDB2, MIB1, MVP, UBR2, GOLGA1, EFCAB13, GPBP1L1, PTPN4, USP3, GPBP1, COA1, PLPBP, GFM2, PPP1CB, SETBP1, BANP, GLIS3, SLF2, POMT1, TMEM245, TFDP2, POLI, G3BP1, SLC33A1, OMA1, SCAF11, CEP128, RSRC1, ZFHX3, FAM53B, BIRC6, ZMYND11, CHD6, RNF10, RPRD1B, ZNF362, PTPRA, RAB3IP, PIK3C3, TBC1D1, BICD1, RAB23, PMS1, AKAP10, CAMSAP2, AEBP2, SLC22A3, CCDC7, EPS15, RFC1, ZFAT, URI1, SHPRH, SENP2, HERC1, ZNF236, N4BP2L2, HDAC9, GPHN, PAN3, SIPA1L3, NBAS, LARP4, ATRNL1, UBE2Q2, CAPZA1, FNTA, WDR7, ATP9B, LRP6, SMAD5, COPA, GCN1, RIMS1, ERBIN, CLASP2, TMED2, SUCLG2, MAP3K5, PTPN13, FUT8, LPGAT1, ETFA, HIPK2, YY1AP1, MFN2, BAZ1A, FOXK2, TAX1BP1, KANK2, PEX6, CRIM1, INTS2, RIMS2, AKR1A1, PPP1R13B, TTC39C, BBS9, FAM193B, CFLAR, PARP8, NFIB, IKBKB, MAP4K3, MAP7, LONP2, ERBB2, IFT46, TASOR, MIGA1, MAPK9, PPP4R3A, RSF1, CERS6, CCT2, SGMS1, TNFAIP8L2-SCNM1, VPS13D, CDC14B, PSD3, SMO, SRBD1, SMC1A, KDM8, BRAF, NAB1, MALT1, IDE, SLC25A16, SMC3, SRCAP, SLCO5A1, PRRC2B, ZFY, SIRT5, RHOBTB3, MTR, REPS1, ZDHHC21, PHF12, ABHD2, SETD3, RDH11, ABCC1, RILPL1, MAPKAP1, FCHO2, PRDM2, NDUFA10, LZIC, TRIP12, CARF, FBXW4, CLIP1, VAMP3, CLK1, CAMSAP1, PDS5A, SOD2, RBM39, WDR41, NPEPPS, DCUN1D4, DHRS3, EIF4G3, TM9SF3, TTC6, GPATCH1, ZCCHC2, NDUFB2, PRIM2, PCM1, CHMP5, CSPP1, LRCH3, WAC, UBAP2L, ENGASE, HTT, LDLRAD3, CLPX, AMOTL1, RNF19B, RCAN3, SLC25A26, TTBK2, GLS, SPG21, ALDH1A2, CCZ1, KHDC4, RAPGEF5, DGKD, SPECC1L, CSGALNACT2, RPS6KC1, DDX21, RPRD1A, GCAT, UTRN, DDX3Y, ZBTB44, ELF2, N4BP1, SMAD2, MYO10, KLHL8, PRPSAP1, COBLL1, METTL6, TMEM138, KCNN2, SAMD4A, SWT1, KDM1A, IFNGR2, RNF216, CNOT6L, FIP1L1, ACAP2, CCT3, ASXL1, MAN2A1, ZKSCAN1, BTBD10, DYNC1H1, TSN, RNF38, PSEN1, DNAH14, SATB2, TET1, UTP18, AFF1, SNRK, PDE5A, TMCC1, GLIS2, BOC, DISC1, PHC3, SCAP, DOCK1, STT3B, RANBP2, MTUS1, NUP42, DMXL1, TMEM87A, ZDBF2, SPATA6, CCSER2, STK39, LCLAT1, RANBP17, AMD1, EPB41L5, RPAP2, NPHP1, NIPBL, AFF4, CGNL1, LPAR1, PAPSS1, MIER1, CDYL, ANKAR, AASS, KTN1, ESRP1, PHIP, ARHGAP10, SLC11A2, SCLT1, PIKFYVE, CLEC16A, TMEM181, RUFY2, TMEM165, UBR5, ZNF148, PICALM, SLK, NAALADL2, KPNA5, SLC4A4, CPSF6, SLC39A8, ZBTB11, PDXDC1, STRN3, SMARCA5, EPHB4, MSH3, NEMF, NUP54, QKI, UXS1, CWF19L2, MYO9B, MYO9A, NFIX, CREBBP, UBXN2A, GALK2, SMG1, USP14, DOP1B, ARL13B, NRIP1, KANSL1L, SP100, PRKD3, FRYL, ABCC4, EMC2, REXO4, METTL3, ORC4, KLHDC10, FOXJ3, GIGYF2, ELMOD3, TTC28, HNRNPC, ATXN1, SLC39A10, FARSA, CDK17, DDI2, CCDC40, RBM23, UBA2, ECPAS, STK3, EEF1AKMT1, VMP1, COCH, ATP9A, ARAP2, ERGIC1, SMARCC1, PSMA7, NUDC, DNAH5, HABP4, DNAJB12, SPPL3, SLC12A2, PLOD2, PI4KB, RNF138, PPFIA1, PHF21A, ICA1, LUZP2, TET2, CCDC9, NOLC1, KMT2C, PPP3CA, TJP1, CORO1C, AGTPBP1, SNX25, FBXW7, TRAF5, SNX13, ZNF208, AGK, SPIDR, GDI2, SOBP, USP33, LARP1B, PRIMPOL, UBE3A, PCCA, TMEM135, FNDC3A, ORC5, CCSER1, HAT1, NUDT4, SVIL, ZCCHC7, ACSL3, ZNF608, DHDDS, NIPSNAP2, SCMH1, ANKIB1, TERF2, FBXO9, VPS13C, CUL5, ZNF532, CCDC126, MCTP2, NMRAL1, RLF, PDHX, CTBP1, PPA2, FAT1, SEC62, MAP2K4, NFX1, ARFGEF3, SPATA13, ZFAND6, NFATC3, ATP8A1, HUWE1, TTLL7, SLC38A1, TRNT1, BABAM1, AKT3, AAGAB, RAB6A, ADAM22, KIDINS220, METTL8, CTCF, ANKS1B, SLC30A7, ANKHD1, PDE4D, IGF1R, DYM, CWC27, RNF149, STAU2, UBE2D2, CCDC90B, CRBN
